Paper: PMC10663816
Source: Rummagene, which extracts columns of genes from supplementary tables. Genes are given as human symbols even where the study used another organism, and not in the table's order.

Column: main.nxml--Protein
Caption: (R203M, G215C, D377Y), and Omicron (P13L, R203R, G204R, S413R) with its interacting host proteins (**Table 2**)  Protein-protein docking of wildtype and mutant N protein with host proteinsELAV1HNRNPA3HNRNPA1HNRNPA2B1RPS4XRPS6RPS8RPS9HSPA4RPS24H1-2LARP1
Genes (12): ELAVL1 H1-2 HNRNPA1 HNRNPA2B1 HNRNPA3 HSPA4 LARP1 RPS24 RPS4X RPS6 RPS8 RPS9
